Paper: PMC5795490
Source: Rummagene, which extracts columns of genes from supplementary tables. Genes are given as human symbols even where the study used another organism, and not in the table's order.

Column: etm-15-03-2739.nxml--Panel
Caption: Biosciences, Franklin Lakes, NJ, USA. The panel of fluorochrome conjugated monoclonal antibodies presented in **Table I**  Monoclonal antibodies utilized for the identification of each cell groupHLA-DRCD2CD3CD4CD5CD7CD8CD10CD11bCD16CD19CD20CD22CD34CD38CD56cCD79acCD3TdTsKappasLambdaCD45CD13CD14CD15CD33CD64CD117MPO
Genes (19): ANPEP CD14 CD19 CD2 CD22 CD33 CD34 CD38 CD4 CD5 CD7 CD8A FCGR1A FUT4 KIT MME MPO NCAM1 PTPRC
